Paper: PMC5456335
Gene lists read by software from the paper's tables and supplementary files (Rummagene). Names were converted to human gene symbols, whatever the organism studied; row order is not kept.

Column: diseases-05-00012.nxml--Target
Caption: SNCA demethylation may increase the expression of α-synuclein, a key aggregating protein in PD (**Table 5**)  Genes with increased DNA CpG demethylation-dependent expressionFTOINSIGF1CAV1FABP4LPLNRF2NR4A3FOXP3APOESNCA
Genes (6): ABCA1 DNMT3B LDLR DNMT1 ROCK1 CPT1A

Column: diseases-05-00012.nxml--Gene
Genes (10): NR4A3 FTO CAV1 INS SNCA FABP4 APOE LPL IGF1 FOXP3
